Paper: PMC6402712
Source: Rummagene, which extracts columns of genes from supplementary tables. Genes are given as human symbols even where the study used another organism, and not in the table's order.

Column: oncotarget-10-1388-s002.xls-Supplemental_Table_3-Unnamed_2
Caption: and 41% (18/44) of the patients received treatment at the time of plasma collection (**Supplementary Table 1**)
Genes (34): MAP2K1, ATR, FANCD2, WT1, PIK3CA, CHD7, SMARCA5, ACIN1, HDAC9, MAP3K9, SMARCC2, FGF10, ARID1A, MAP2K2, MYO6, RAD21, CHEK1, BRAF, IDH1, AR, PCDHB12, RAB14, PTEN, SMAD4, PIK3CG, KRAS, TP53, RAD51C, ATM, AKT2, SOX9, NRAS, POLR3B, APC
